Paper: PMC4685628
Gene lists read by software from the paper's tables and supplementary files (Rummagene). Names were converted to human gene symbols, whatever the organism studied; row order is not kept.

Column: 12920_2015_Article_160.nxml--Gene
Caption: MDR analysis of jPTC samples (Additional file 1: Table S5) rendered a total of 1**3**  Direct and indirect gene-gene interactions obtained by GWAS-epistasis analyses in jPTC patients by VarElectCVV0.5590.371PLAURPRICKLE1PRICKLE2PRKAG2RNF14ROBO2RYR3SEMA6DSGCGSKISLC5A1SLC5A4SYNE1TICRRUNC5BZNF529ZNF662ZNF793ANKRD44HDAC9PPP2R2APRKCBSESN1SLC1A1WIPI1DCCERI3EXTL3GCN1L1
Genes (5): CFAP418, CHFR, DIO1, DMGDH, LOXL1
